Source: Rummagene, which extracts columns of genes from supplementary tables. Genes are given as human symbols even where the study used another organism, and not in the table's order.

Genes (5): CA1 FAM120B SUN1 SUN2 SUN3
Column: ijms-22-12468.nxml--Sample_Name
Caption: The EC/LC50s of the PR-ENMs and ions are provided in **Table 1**  Determined EC/LC50 (µg/L) ± standard deviation of PR-ENMs and ions for P. subcapitata, S. polyrhiza, and D. magnaP. subcapitataLightSUN1SUN2SUN3CA1SK1SAN1Ag+

Paper: PMC8621863
